Source: Rummagene, which extracts columns of genes from supplementary tables. Genes are given as human symbols even where the study used another organism, and not in the table's order.

Genes (614): AAAS, ABT1, ACBD6, ACP1, ACTL6A, ACYP2, ADRM1, AFF1, AFF4, AHNAK, AKAP13, ALYREF, ANAPC11, ANAPC16, ANKRD39, ANP32E, APOO, ARL6IP4, ARL6IP6, ASB3, ATG2B, ATP23, ATP5F1E, ATP5MC2, ATP5ME, ATP5MF, ATP5MK, ATP5PD, ATP5PF, ATRAID, AUNIP, AUP1, AURKAIP1, AURKB, BABAM2, BANF1, BCAP31, BCAS2, BCL7C, BIRC5, BLOC1S1, BLTP1, BMP2K, BNIP1, BOLA3, BRAT1, BRIX1, BUD31, C18orf21, C19orf53, C1D, C1orf35, CACYBP, CAMTA1, CBX3, CBY1, CCDC124, CCDC167, CCDC43, CCDC59, CCNB1, CCNB2, CCT3, CCT4, CCT7, CCT8, CDC20, CDC42BPB, CDCA3, CDK1, CDKN3, CDT1, CEBPZOS, CENPA, CENPH, CENPS, CENPW, CENPX, CETN2, CETN3, CFAP20, CHCHD1, CHCHD2, CHEK2, CHTF18, CISD2, CKS1B, CKS2, CMSS1, CNBP, CNIH4, CNPY2, COA6, COMMD1, COMMD4, COPS5, COPS9, COX17, COX5B, COX6A1, COX6C, COX7A2L, COX7B, CPSF3, CRIPT, CRYBG3, CSNK2B, CUTA, CWC15, DAP3, DARS1, DCHS1, DCXR, DGUOK, DKC1, DNAAF10, DNAJC19, DPH5, DPM1, DRG1, DUSP11, DUSP12, DUSP23, DYNLL1, DYNLRB1, EBNA1BP2, ECE2, EDA2R, EEF1E1, EEF1G, EID2, EIF2AK1, EIF2B4, EIF3I, EIPR1, ELOB, ELOC, ELP5, EMC9, EMD, EMG1, ENSA, ENY2, ERH, ERI3, EXOSC1, EXOSC3, EXOSC4, EXOSC5, FAAP20, FAAP24, FAM220A, FAM241B, FAU, FBL, FDX2, FEM1C, FGF10, FIBP, FKBP2, FKBPL, FLAD1, FLYWCH2, FUS, FYCO1, GADD45GIP1, GAR1, GCSH, GEMIN2, GEMIN6, GGCT, GGH, GINS2, GLRX5, GMNN, GNL2, GPN1, GPN3, GTF2H5, H2AC16, H2AC17, H2AC20, H2AX, H2AZ1, H2BC13, H3C12, H4C3, H4C5, HAUS1, HAX1, HDAC2, HDAC8, HDDC2, HDGF, HECTD4, HERC1, HERC3, HIKESHI, HMGB3, HNRNPC, HNRNPCL2, HPRT1, HSD17B10, HSPE1, HSPG2, IFT25, ILF2, IMMP1L, INO80B, ISY1, ITGA4, ITGB3BP, JAK1, JAK2, KATNA1, KIAA0513, KIF22, KMT2C, KNSTRN, KRTCAP2, LAGE3, LAMTOR5, LAS1L, LCMT1, LRP1, LRRC45, LSM2, LSM3, LSM4, LSM5, LSM6, LYAR, LYRM4, MAD2L2, MAGOH, MAGOHB, MALSU1, MDH1, MEA1, MEAF6, MED19, MED30, MEMO1, MEN1, METAP2, METTL1, METTL18, METTL26, METTL5, MIIP, MIS18A, MIX23, MLF2, MND1, MORN2, MPHOSPH10, MPLKIP, MPV17, MRGBP, MRM2, MRPL11, MRPL12, MRPL13, MRPL15, MRPL17, MRPL18, MRPL20, MRPL22, MRPL24, MRPL28, MRPL3, MRPL33, MRPL36, MRPL40, MRPL43, MRPL47, MRPL51, MRPL52, MRPL53, MRPL55, MRPL57, MRPL58, MRPL9, MRPS15, MRPS17, MRPS21, MRPS23, MRPS26, MRPS28, MRPS34, MRPS9, MRTO4, MSH2, MTA3, MTERF3, MTFR2, MTUS1, MTX1, MTX2, MYG1, MYL6B, MYO18A, MZT2B, NAA10, NAA38, NACA, NAE1, NASP, NAXE, NCBP2AS2, NDUFA12, NDUFA2, NDUFAB1, NDUFAF7, NDUFAF8, NDUFB10, NDUFB11, NDUFB3, NDUFB4, NDUFB8, NDUFS5, NDUFS6, NDUFS8, NEDD8, NEK2, NELFE, NFU1, NGDN, NHSL2, NIT2, NME1, NMRAL1, NOL10, NOL7, NOP58, NOPCHAP1, NPM1, NPM3, NR2C2AP, NSMCE1, NTHL1, NUBP2, NUDCD2, NUDT1, NUF2, NUP37, NUTF2, OST4, OXLD1, PA2G4, PABPN1, PAFAH1B3, PAK1IP1, PARK7, PCBP2, PCGF1, PCGF6, PCLAF, PCNA, PDCD5, PDCL3, PDZD11, PET100, PFDN1, PFDN2, PFDN4, PFDN5, PFDN6, PGP, PHACTR2, PIGC, PIK3CG, PIMREG, PIN4, PLEKHG1, PMF1, PNO1, POLE4, POLR2C, POLR2G, POLR2H, POLR2I, POLR2K, POLR3K, POP5, PPIA, PPIE, PPIH, PPM1G, PQBP1, PRDX6, PRR19, PRR7, PSENEN, PSMA1, PSMA2, PSMA4, PSMA7, PSMB1, PSMB3, PSMB4, PSMB6, PSMD10, PSMD14, PSMD4, PSMG1, PSMG3, PSRC1, PTPMT1, PTPN21, PTRHD1, PTTG1, PYM1, PYURF, RAB13, RAD51AP1, RAD54B, RAE1, RAN, RANBP1, RANGRF, RAPGEF2, RAPH1, RBIS, RBM8A, RBMX, RBMX2, RBX1, RFC4, RHNO1, RIDA, RMI2, RNASEH2A, RNF181, RNF7, RNPS1, ROMO1, RP9, RPA3, RPF1, RPF2, RPL24, RPL26L1, RPL27A, RPL30, RPL31, RPL35A, RPL36A, RPL37, RPL38, RPL39, RPL5, RPL6, RPP21, RPS20, RPS21, RPS24, RPS27A, RPS7, RTL8A, RUMY3, RUMY4, S100A13, SAAL1, SAC3D1, SAMD1, SARNP, SCAND1, SCNM1, SDHB, SECISBP2L, SEL1L, SELENOH, SEM1, SERF1A, SETX, SF3A3, SF3B4, SF3B5, SF3B6, SGF29, SLBP, SLC18A2, SLC4A1AP, SLIRP, SLMAP, SMIM10L1, SMIM26, SMN1, SMUG1, SMYD5, SNAPIN, SNRK, SNRNP25, SNRNP27, SNRPA, SNRPA1, SNRPC, SNRPD1, SNRPD2, SNRPD3, SNRPE, SNRPF, SNRPG, SOX3, SPC24, SPINDOC, SRP14, SRSF2, SRSF3, SRSF7, SS18L2, STAMBP, STMN1, SUB1, SUMO1, SUMO2, SUPT4H1, SUPT7L, SURF2, SUSD6, SVBP, SWI5, TACC3, TARDBP, TBC1D2B, TBC1D7, TBCA, TBCB, TCOF1, TEDC2, TEX30, TFAP4, THOC6, THOC7, THUMPD2, TIMCC, TIMM17B, TIMM23, TIMM50, TIMM8A, TLN1, TMA7, TMEM14B, TMEM14C, TMEM18, TMEM186, TMEM223, TMEM256, TMEM258, TMEM39B, TMEM69, TMEM9, TOMM40, TPRKB, TRAPPC3, TRIAP1, TRIP13, TRIR, TRIT1, TRMT112, TROAP, TRPT1, TSEN34, TSFM, TSLIG1, TSR2, TSTD1, TSTD2, TTC27, TXNDC12, TYMS, UBE2C, UBE2I, UBE2S, UBE2T, UBE2V2, UBL5, UNC50, UNG, UQCC2, UQCC3, UQCC4, UQCC6, UQCR10, UQCRB, UQCRH, UQCRHL, USE1, USP39, UTP11, VBP1, VCF2, VKORC1, VPS13C, VPS72, WDR54, WDR74, WDR83OS, XCR1, YBX1, YDJC, YIF1B, YWHAE, ZCCHC17, ZCRB1, ZMYND19, ZNF205, ZNF460, ZNF692, ZNHIT2, ZNHIT3, ZNRD2, ZZEF1
Column: Supplementary_Data3.xlsx-Table_SIII-Table_SIII_The_669_co-expressed_genes_with_DPY30
Caption: analysis of the DPY30-related genes, 669 genes were found to be co-expressed with DPY30 (**Table SIII**)  Supporting Data

Genes (611): AAAS, ABT1, ACBD6, ACP1, ACTL6A, ACYP2, ADRM1, AFF1, AFF4, AHNAK, AKAP13, ALYREF, ANAPC11, ANAPC16, ANKRD39, ANP32E, APOO, ARL6IP4, ARL6IP6, ATG2B, ATP23, ATP5F1E, ATP5MC2, ATP5ME, ATP5MF, ATP5MK, ATP5PD, ATP5PF, ATRAID, AUNIP, AUP1, AURKAIP1, AURKB, BABAM2, BANF1, BCAP31, BCAS2, BCL7C, BIRC5, BLOC1S1, BLTP1, BMP2K, BNIP1, BOLA3, BRAT1, BRIX1, BUD31, C18orf21, C19orf53, C1D, C1orf35, CACYBP, CAMTA1, CBX3, CBY1, CCDC124, CCDC167, CCDC43, CCDC59, CCNB1, CCNB2, CCT3, CCT4, CCT7, CCT8, CDC20, CDC42BPB, CDCA3, CDK1, CDKN3, CDT1, CEBPZOS, CENPA, CENPH, CENPS, CENPW, CENPX, CETN2, CETN3, CFAP20, CHCHD1, CHCHD2, CHEK2, CHTF18, CISD2, CKS1B, CKS2, CMSS1, CNBP, CNIH4, CNPY2, COA6, COMMD1, COMMD4, COPS5, COPS9, COX17, COX5B, COX6A1, COX6C, COX7A2L, COX7B, CPSF3, CRIPT, CRYBG3, CSNK2B, CUTA, CWC15, DAP3, DARS1, DCHS1, DCXR, DGUOK, DKC1, DNAAF10, DNAJC19, DPH5, DPM1, DRG1, DUSP11, DUSP12, DUSP23, DYNLL1, DYNLRB1, EBNA1BP2, ECE2, EDA2R, EEF1E1, EEF1G, EID2, EIF2AK1, EIF2B4, EIF3I, EIPR1, ELOB, ELOC, ELP5, EMC9, EMD, EMG1, ENSA, ENY2, ERH, ERI3, EXOSC1, EXOSC3, EXOSC4, EXOSC5, FAAP20, FAAP24, FAM220A, FAM241B, FAU, FBL, FDX2, FEM1C, FGF10, FIBP, FKBP2, FKBPL, FLAD1, FLYWCH2, FUS, FYCO1, GADD45GIP1, GAR1, GCSH, GEMIN2, GEMIN6, GGCT, GGH, GINS2, GLRX5, GMNN, GNL2, GPN1, GPN3, GTF2H5, H2AC16, H2AC17, H2AC20, H2AX, H2AZ1, H2BC13, H3C12, H4C3, H4C5, HAUS1, HAX1, HDAC2, HDAC8, HDDC2, HDGF, HECTD4, HERC1, HERC3, HIKESHI, HMGB3, HNRNPC, HNRNPCL2, HPRT1, HSD17B10, HSPE1, HSPG2, IFT25, ILF2, IMMP1L, INO80B, ISY1, ITGA4, ITGB3BP, JAK1, JAK2, KATNA1, KIAA0513, KIF22, KMT2C, KNSTRN, KRTCAP2, LAGE3, LAMTOR5, LAS1L, LCMT1, LRP1, LRRC45, LSM2, LSM3, LSM4, LSM5, LSM6, LYAR, LYRM4, MAD2L2, MAGOH, MAGOHB, MALSU1, MDH1, MEA1, MEAF6, MED19, MED30, MEMO1, MEN1, METAP2, METTL1, METTL18, METTL26, METTL5, MIIP, MIS18A, MIX23, MLF2, MND1, MORN2, MPHOSPH10, MPLKIP, MPV17, MRGBP, MRM2, MRPL11, MRPL12, MRPL13, MRPL15, MRPL17, MRPL18, MRPL20, MRPL22, MRPL24, MRPL28, MRPL3, MRPL33, MRPL36, MRPL40, MRPL43, MRPL47, MRPL51, MRPL52, MRPL53, MRPL55, MRPL57, MRPL58, MRPL9, MRPS15, MRPS17, MRPS21, MRPS23, MRPS26, MRPS28, MRPS34, MRPS9, MRTO4, MSH2, MTA3, MTERF3, MTFR2, MTUS1, MTX1, MTX2, MYG1, MYL6B, MYO18A, MZT2B, NAA10, NAA38, NACA, NAE1, NASP, NAXE, NCBP2AS2, NDUFA12, NDUFA2, NDUFAB1, NDUFAF7, NDUFAF8, NDUFB10, NDUFB11, NDUFB3, NDUFB4, NDUFB8, NDUFS5, NDUFS6, NDUFS8, NEDD8, NEK2, NELFE, NFU1, NGDN, NHSL2, NIT2, NME1, NMRAL1, NOL10, NOL7, NOP58, NOPCHAP1, NPM1, NPM3, NR2C2AP, NSMCE1, NTHL1, NUBP2, NUDCD2, NUDT1, NUF2, NUP37, NUTF2, OST4, OXLD1, PA2G4, PABPN1, PAFAH1B3, PAK1IP1, PARK7, PCBP2, PCGF1, PCGF6, PCLAF, PCNA, PDCD5, PDCL3, PDZD11, PET100, PFDN1, PFDN2, PFDN4, PFDN5, PFDN6, PGP, PHACTR2, PIGC, PIK3CG, PIMREG, PIN4, PLEKHG1, PMF1, PNO1, POLE4, POLR2C, POLR2G, POLR2H, POLR2I, POLR2K, POLR3K, POP5, PPIA, PPIE, PPIH, PPM1G, PQBP1, PRDX6, PRR19, PRR7, PSENEN, PSMA1, PSMA2, PSMA4, PSMA7, PSMB1, PSMB3, PSMB4, PSMB6, PSMD10, PSMD14, PSMD4, PSMG1, PSMG3, PSRC1, PTPMT1, PTPN21, PTRHD1, PTTG1, PYM1, PYURF, RAB13, RAD51AP1, RAD54B, RAE1, RAN, RANBP1, RANGRF, RAPGEF2, RAPH1, RBIS, RBM8A, RBMX, RBMX2, RBX1, RFC4, RHNO1, RIDA, RMI2, RNASEH2A, RNF181, RNF7, RNPS1, ROMO1, RP9, RPA3, RPF1, RPF2, RPL24, RPL26L1, RPL27A, RPL30, RPL31, RPL35A, RPL36A, RPL37, RPL38, RPL39, RPL5, RPL6, RPP21, RPS20, RPS21, RPS24, RPS27A, RPS7, RTL8A, RUMY3, RUMY4, S100A13, SAAL1, SAC3D1, SAMD1, SARNP, SCAND1, SDHB, SECISBP2L, SEL1L, SELENOH, SEM1, SERF1A, SETX, SF3A3, SF3B4, SF3B5, SF3B6, SGF29, SLBP, SLC18A2, SLC4A1AP, SLIRP, SLMAP, SMIM10L1, SMIM26, SMN1, SMUG1, SMYD5, SNAPIN, SNRK, SNRNP25, SNRNP27, SNRPA, SNRPA1, SNRPC, SNRPD1, SNRPD2, SNRPD3, SNRPE, SNRPF, SNRPG, SOX3, SPC24, SPINDOC, SRP14, SRSF2, SRSF3, SRSF7, SS18L2, STAMBP, STMN1, SUB1, SUMO1, SUMO2, SUPT4H1, SUPT7L, SURF2, SUSD6, SVBP, SWI5, TACC3, TARDBP, TBC1D2B, TBCA, TBCB, TCOF1, TEDC2, TEX30, TFAP4, THOC6, THOC7, THUMPD2, TIMCC, TIMM17B, TIMM23, TIMM50, TIMM8A, TLN1, TMA7, TMEM14B, TMEM14C, TMEM18, TMEM186, TMEM223, TMEM256, TMEM258, TMEM39B, TMEM69, TMEM9, TOMM40, TPRKB, TRAPPC3, TRIAP1, TRIP13, TRIR, TRIT1, TRMT112, TROAP, TRPT1, TSEN34, TSFM, TSLIG1, TSR2, TSTD1, TSTD2, TTC27, TXNDC12, TYMS, UBE2C, UBE2I, UBE2S, UBE2T, UBE2V2, UBL5, UNC50, UNG, UQCC2, UQCC3, UQCC4, UQCC6, UQCR10, UQCRB, UQCRH, UQCRHL, USE1, USP39, UTP11, VBP1, VCF2, VKORC1, VPS13C, VPS72, WDR54, WDR74, WDR83OS, XCR1, YBX1, YDJC, YIF1B, YWHAE, ZCCHC17, ZCRB1, ZMYND19, ZNF205, ZNF460, ZNF692, ZNHIT2, ZNHIT3, ZNRD2, ZZEF1
Column: Supplementary_Data3.xlsx-Table_SIII-Unnamed_1
Caption: analysis of the DPY30-related genes, 669 genes were found to be co-expressed with DPY30 (**Table SIII**)  Supporting Data

Paper: PMC9827447
